Gene lists read by software from the paper's tables and supplementary files (Rummagene). Names were converted to human gene symbols, whatever the organism studied; row order is not kept.

Genes (8): CHRNA5 ADRB1 CHRM3 ADRB2 ADRA1A CHRM1 CHRNA2 ADRA2A
Column: tcr-09-11-6755.nxml--Characteristics
Caption: system (PSNS), Pearson analysis among different autonomic nerve receptors was performed. As shown in **Table 2**  Correlations from TCGA and data analysisCorrelations from TCGAADRB1Pearson correlationSig. (two-tailed)NADRB2ADRA2AADRA1ACHRNA2CHRM3CHRM1CHRNA5Correlations from data analysis

Paper: PMC8798621
